Paper: PMC9254221
Gene lists read by software from the paper's tables and supplementary files (Rummagene). Names were converted to human gene symbols, whatever the organism studied; row order is not kept.

Column: FBA2-4-454.nxml--Gene
Caption: sequence information of the primer sets used in this study is listed in Table **1**  Primers sequencesDAT1ForwardReverseDLK1HPRT1NRIP1VMAT2
Genes (5): DLK1, HPRT1, NRIP1, SLC18A2, SLC6A3
